Source: Rummagene, which extracts columns of genes from supplementary tables. Genes are given as human symbols even where the study used another organism, and not in the table's order.

Genes (16): CLC BLZF1 N4BP2 SGK1 MAGT1 TRIM13 FCER1A GZMH FKBP14 HSD17B7 USP49 EIF2AK4 MMP9 LYZ PGGHG CREB1
Column: ANA-98-107-s001.docx-3-Supplementary_Table_3_Microarray_data_of_the_24_genes_selected_for_subsequent_qPCR_validation

Genes (7): LGALS2 DDIT4 CCDC125 SHROOM4 PI3 S100P SVBP
Column: ANA-98-107-s001.docx-4-Supplementary_Table_3_cont; ANA-98-107-s001.docx-6-Supplementary_Table_4_cont

Genes (17): CLC SGK1 FKBP14 HSD17B7 FCER1A EIF2AK4 TRIM13 LYZ MAGT1 GZMH BLZF1 PIP4K2B CREB1 USP49 N4BP2 PGGHG MMP9
Column: ANA-98-107-s001.docx-5-Supplementary_Table_4_Genes_selected_from_the_microarray_analysis_for_technical_and_biological_validation_by_qPCR

Paper: PMC12174760
